Paper: PMC7318773
Source: Rummagene, which extracts columns of genes from supplementary tables. Genes are given as human symbols even where the study used another organism, and not in the table's order.

Column: fvets-07-00340.nxml--Gene
Caption: affecting apoptosis induced by viral RNA, death receptor signaling and cell-mediated cytotoxicity as in **Table 7**  Mean expression levels (microarray signal intensity, MSI), false discovery rates (FDR) and fold differences (+ and – values as up- and down-regulated in carriers compared to non-carriers, respectively) of genes involved in apoptosis or inflammatory mediator productionCASP3BNIP2BNIPLBCL2L14BCL2L1TP53BP1TP53RKIGHELTB4RPTGR1_sPTGR1_lPLA2G2APTGESPTGES2PTGS1
Genes (12): BCL2L1, TP53RK, PTGES, LTB4R, CASP3, PTGS1, PLA2G2A, BCL2L14, BNIP2, TP53BP1, PTGES2, BNIPL
